Paper: PMC10319590
Source: Rummagene, which extracts columns of genes from supplementary tables. Genes are given as human symbols even where the study used another organism, and not in the table's order.

Column: OncolRes-31-28321-s002.xlsx-Sheet1-Unnamed_2
Caption: Pathogenic (and likely pathogenic) variants detected in this study
Genes (85): AKT1 APC AR ARID1A ATM ATR AURKA BRAF BRCA1 BRCA2 BRIP1 CCND1 CDH1 CDK12 CDK4 CDK6 CDKN1B CDKN2A CHD1 CHEK2 CTNNB1 EGFR ERBB3 ESR1 FANCA FGF19 FGF3 FGF4 FGFR1 FGFR2 FGFR3 FGFR4 FOXA1 GNAS HDAC2 HRAS IDH1 IDH2 JAK1 JAK2 JAK3 KDM6A KMT2C KRAS LRP1B MAP2K1 MDM2 MDM4 MET MLH3 MSH2 MSH3 MSH6 MYC MYCN NBN NCOR1 NCOR2 NRG1 NTRK1 NTRK2 NTRK3 PALB2 PDGFRB PIK3CA PIK3CB PIK3R1 PLXNA1 PMS2 PPP2R2A PTEN RAD51 RAD54L RARA RB1 RET RNF43 SHPRH SMAD2 SPOP STK11 TP53 TSC2 ZFHX3 ZNRF3

Column: OncolRes-31-28321-s001.xlsx-Sheet1-Supplementary_Table_1_Gene_sequencing_panel_and_list_of_genes_included_in_each_pathway
Caption: Gene sequencing panel and list of genes included in each pathway
Genes (156): ABRAXAS1 AKT1 AKT2 AKT3 ALK APC AR ARAF ARID1A ATM ATR AURKA BARD1 BCR BLM BRAF BRCA1 BRCA2 BRIP1 CCND1 CD274 CDH1 CDK12 CDK4 CDK6 CDKN1B CDKN2A CDKN2B CHD1 CHEK1 CHEK2 CTNNB1 CYLD CYP2C19 DNMT3A DPYD EGFR EPCAM ERBB2 ERBB3 ERBB4 ERCC2 ERCC3 ERCC4 ERCC5 ESR1 EWSR1 FANCA FANCC FANCD2 FANCE FANCL FGF19 FGF3 FGF4 FGFR1 FGFR2 FGFR3 FGFR4 FOXA1 FOXP1 GEN1 GNA11 GNAQ GNAS HDAC2 HOXB13 HRAS IDH1 IDH2 JAK1 JAK2 JAK3 KDM6A KDR KEAP1 KIT KMT2C KMT2D KRAS LRP1B MAP2K1 MAP2K2 MDC1 MDM2 MDM4 MET MLH1 MLH3 MRE11 MSH2 MSH3 MSH6 MTOR MUTYH MYC MYCN NBN NCOR1 NCOR2 NF1 NRAS NRG1 NTHL1 NTRK1 NTRK2 NTRK3 PALB2 PARP1 PBRM1 PDCD1LG2 PDGFRA PDGFRB PIK3CA PIK3CB PIK3R1 PLXNA1 PMS1 PMS2 POLD1 POLE PPP2R2A PTEN RAD50 RAD51 RAD51B RAD51C RAD51D RAD52 RAD54L RAF1 RARA RB1 RECQL4 RET RNF43 ROS1 RXRA SBDS SLX4 SMAD2 SMARCA4 SMO SPOP STK11 TERT TMPRSS2 TP53 TPMT TSC1 TSC2 UGT1A1 XRCC2 ZBTB16 ZFHX3 ZNRF3

Column: OncolRes-31-28321-s001.xlsx-Sheet1-Unnamed_1
Caption: Gene sequencing panel and list of genes included in each pathway
Genes (7): AR FOXA1 FOXP1 NCOR1 NCOR2 SPOP ZBTB16

Column: OncolRes-31-28321-s001.xlsx-Sheet1-Unnamed_2
Caption: Gene sequencing panel and list of genes included in each pathway
Genes (7): CCND1 CDK4 CDKN1B CDKN2A MDM2 RB1 TP53

Column: OncolRes-31-28321-s001.xlsx-Sheet1-Unnamed_3
Caption: Gene sequencing panel and list of genes included in each pathway
Genes (46): ABRAXAS1 ATM ATR BARD1 BLM BRCA1 BRCA2 BRIP1 CDK12 CHEK1 CHEK2 ERCC2 ERCC3 ERCC4 ERCC5 FANCA FANCC FANCD2 FANCE FANCL GEN1 HDAC2 MDC1 MLH1 MLH3 MRE11 MSH2 MSH3 MSH6 MUTYH NBN NTHL1 PALB2 PARP1 PMS1 PMS2 RAD50 RAD51 RAD51B RAD51C RAD51D RAD52 RAD54L RECQL4 SLX4 XRCC2

Column: OncolRes-31-28321-s001.xlsx-Sheet1-Unnamed_4
Caption: Gene sequencing panel and list of genes included in each pathway
Genes (8): BRAF EGFR HRAS KRAS MAP2K1 NTRK1 NTRK2 NTRK3

Column: OncolRes-31-28321-s001.xlsx-Sheet1-Unnamed_6
Caption: Gene sequencing panel and list of genes included in each pathway
Genes (9): AKT1 AKT2 PIK3CA PIK3CB PIK3R1 PTEN STK11 TSC1 TSC2
